Paper: PMC7122987
Source: Rummagene, which extracts columns of genes from supplementary tables. Genes are given as human symbols even where the study used another organism, and not in the table's order.

Column: 978-3-319-13278-5_Chapter_4.nxml--Group
Caption: combine to form an enzyme that phosphorylates the 3′ OH group of phosphatidylinositols (Table **4.5**)  The phosphatidylinositol 3′OH kinase gene family. (Adapted from Wikipedia)Class 2PIK3C2BPIK3C2GClass 3Class 1 catalyticPIK3CBPIK3CGPIK3CDClass 1 regulatoryPIK3R2PIK3R3PIK3R4PIK3R5PIK3R6
Genes (10): PIK3CB PIK3CG PIK3R3 PIK3R5 PIK3CD PIK3R6 PIK3C2G PIK3R2 PIK3R4 PIK3C2B
